Paper: PMC8567312 (part 1 of 3)
Gene lists read by software from the paper's tables and supplementary files (Rummagene). Names were converted to human gene symbols, whatever the organism studied; row order is not kept.

Column: mmc2.xls-Tab_1-List_of_differentially_expressed_genes_between_human_FL_HSC_MPP_vs_CB_HSC_MPP
Caption: (DE) genes between the two populations, with 1,162 more highly expressed in FL cells (**Table S1**)  Table S1. List of DE genes between human FL HSC/MPPs versus CB HSC/MPPs (tab 1), human FL HSC/MPPs versus LMPPs (tab 2), and murine FL LMPPs versus BM LMPPs (tab 3) and list of DE genes conserved between mouse and human (tab 4), related to Figures 1 and 2
Genes (2252): PRR19, KIF18B, FCF1, SNX5, NOS1, HTR4, GFOD1, MITF, DNAJB5, ZFP36L2, EPB41L2, AKAIN1, SF3B3, ACAA2, KIF23, NFKBIA, TAC4, FRMD1, TLR9, LITAF, MCM5, PDE5A, MMP12, GPR84, RIBC2, TENT5C, LDB2, ZDHHC6, APOBR, NOL8, TGM4, CILP2, CASP3, TNFRSF13C, WASHC2A, UBQLN4, TRMT1L, IARS1, DNAJA1, HTR3C, RIF1, OGDHL, PM20D2, SNRPB2, PPIL1, KIF20B, FCN3, GPR152, PHEX, COPZ1, ANXA1, GRWD1, LGALS9C, MYEOV, SNRPG, HGH1, GSTO2, SELENOO, RET, EIF2S1, VAMP3, TICRR, GNG3, MAPKAPK2, HSP90AA1, CHRM1, NFIX, SELE, MS4A4E, TTC13, LYPD6, TMEM255A, AKAP3, THEMIS2, FKBP4, RFC4, RAPGEF2, GNPDA1, UBE2T, MACROH2A2, GINS1, STXBP4, TERT, SNRPF, HSPA1A, ACTL6A, LRRC40, CEP55, ST8SIA3, EGFL7, STMN4, LMNTD1, ARC, TMEM35A, LOXHD1, NEFH, RYBP, MKKS, NASP, CEP78, CYP39A1, PDE1B, CD83, KCNH8, PSMC3IP, SEMA3B, LAMC2, TTC24, MAFB, ENDOU, EMP3, PLEKHG7, SLC4A5, AOX1, FBXO22, AKR1B1, KCNG4, TVP23B, NEK4, DIAPH3, ANXA8, GPR176, OR2A14, ZNF345, BOLA2B, TEX14, SLC12A8, FASTKD2, TTI1, FAM9A, MYBL2, CAPN6, ERF, NDRG1, C2orf78, KNTC1, NFE2L3, ST3GAL1, PHF14, PALB2, SMTN, GSTM1, DDIAS, CD36, TAF4, MIF, CDON, PRKCH, SMG5, EBAG9, SLC4A7, GSTO1, ERVW-1, ENPP6, CYTH3, SNX18, MEGF9, MYCBP, CENPP, BAIAP3, TRMT6, DACH1, H4C1, ZNF492, UBLCP1, SOCS2, CDCA7L, MSH2, H2BC9, CIBAR1, ZNF785, SLC43A1, IDI1, MIPOL1, GAGE1, ANO9, ECT2L, ADCY2, JPT2, MGAM, TFDP1, UBA2, TUBB4B, IFNLR1, GTF2A2, MAB21L4, ITGA11, AGR2, CENPH, PSD, PLTP, TP53INP1, MRPL52, MYC, CLEC2L, RPL22L1, CYTL1, CD84, AASS, SLC14A2, SOX5, NR2E3, BTNL9, WNT10A, KBTBD7, HBG2, WTIP, SLC67A1, YWHAE, STAU2, SLC28A2, XCR1, CADPS, TTF2, POGLUT2, PAICS, TCF7, WDR86, FCGBP, NUF2, IDH2, SLC29A1, EDN2, CACNB2, FOSL2, RAPGEF6, TRPM5, FGF5, PDLIM4, NR4A3, TAPT1, MSANTD4, PTPRH, MAN2A2, PREPL, CRYBA2, MIDN, TONSL, CDCA8, PRAMEF1, FAM135A, PLXDC2, PDZD2, ZCCHC17, TMPO, PSRC1, ADGRG3, MPIG6B, XKR4, BCR, SNTB1, SLC20A1, TMEM198, GALNT13, MAFA, ATP5MJ, TMEM70, PDE1C, ARMCX3, PEDS1-UBE2V1, H1-1, SPTBN4, UMPS, FERMT1, C6orf141, UBE2C, RPS26, CTU2, MRC1, RRM2, SLC37A4, IFITM10, REL, TPD52L2, TIA1, ELMOD2, CD226, CARD19, SRGN, SERTAD2, DNAH3, CEACAM5, MAGEA8, RBM11, MTX2, TYMS, ZNF350, AURKB, POLD1, NDUFS2, ASF1B, ABHD12B, LRRC8A, CFAP210, CALM2, OPTN, SQLE, STK17B, SPINK9, FGF11, ANO1, SNAPC3, OSTC, SPC25, AREG, ASTN2, TOMM70, EXOSC8, POU2AF1, RBM45, TRPS1, NPDC1, PCSK5, BEAN1, AHCY, ASTL, CWF19L2, H2BC6, BCL3, STX7, API5, ADGRG6, NAA20, BAZ1B, SKI, ZBED8, ITPRIPL1, GMNN, GART, DLC1, CPXM2, ADD3, ZNF732, RBL1, MYLK, UBTD2, HDDC2, PLD4, ALDH1L1, ALG14, MNT, RASGRF2, IRF2BP2, ANKHD1-EIF4EBP3, IQCN, CTRC, GMPS, BAIAP2L1, FHL1, FBXO2, ZNF385C, DYNC2I2, WDR27, MYH2, HSPA8, HSPA4, SUPT16H, GNA14, ASCC3, AMDHD1, KLHL8, WDR11, CLK3, CHIT1, FKBP3, ACOT1, TTC27, SRSF6, C12orf75, NOX4, SMARCAD1, TNNT3, SCO1, ZDHHC11, AKR1A1, SH2D4B, SKA2, NRGN, RGS10, NFATC1, YEATS4, COBL, SDK2, SRSF7, NOS3, IGSF3, MASP2, WWC2, SQSTM1, LAG3, MTMR10, CTSL, NFXL1, F12, IQSEC2, SAE1, MXD4, PLCB3, CENPU, GBP2, SH2D3A, ASB10, PRSS27, ARL8A, MARCKS, ZNF239, ZSCAN12, ZDHHC15, FTO, SRM, HSPA6, SERPINE1, ARL11, BIRC5, AMN, TGM6, NME1, CTSC, TXNDC17, GTF2H2, PDE4B, RSPO3, GP1BB, NUDC, NSF, GCNT3, TEX261, CHID1, ST6GAL1, SEC61G, RAD51, TRHDE, GLE1, INHBE, UNC80, PCDHB2, PCYT1B, SDE2, C6orf47, MRGPRX1, CA5A, DCDC1, ZNF467, ST6GALNAC5, ALKBH8, SLC45A4, PIGW, PRAMEF6, GIMAP6, NMNAT2, SYNPO2, HBA2, CEP152, SLC22A25, ARAP3, SLC6A19, SLC2A4RG, CWC27, NEK2, ARK2C, PIBF1, LIN28B, RELA, SNRNP48, RIPK2, ZNF302, HEATR1, PRR15, CHRM4, POLA2, PDIA5, LSAMP, PRKDC, CPA4, ELF3, PKP1, PIM3, FGF18, CCDC141, LIF, H2AZ1, PCDH19, SIK3, LATS2, EHHADH, TPX2, IGF2BP1, SSTR2, IL15, WDR76, COTL1, HLA-C, BTBD10, DNAJC9, CYP4F3, CIP2A, PLCB2, TIAM1, RNF125, TPI1, LILRA6, STAB1, GADL1, RBP1, PRAG1, SUN2, COL23A1, NUCLEOLIN, LDB3, GRIA3, GOLM1, FRY, SCN5A, ZGRF1, ELFN2, PCSK9, PUS7, SARM1, MTFP1, PCNX2, MRC2, HGD, LILRB5, USP28, WDR91, ZNF485, STX1B, SYT12, APOBEC2, C3orf80, CATSPERG, GTPBP1, H3C6, KIF4A, SLC1A1, MILR1, CBX4, FH, MEST, PAPLN, IRF1, GPR37L1, NRP2, PRR7, USP17L11, FCN2, CLN6, PDZD9, SOCS1, FAM204A, PTMS, ZNF587B, CACYBP, ZNF845, GPR132, DHH, BOLA3, MRPS22, URB1, NMUR2, SNPH, HJURP, FLT3, MRPL48, CLEC19A, NCAPD2, BCL6, NCKIPSD, IGSF10, ENOPH1, RNF13, CLU, TBCC, VANGL1, RNF103, KLF9, HELLS, MIS18A, PCARE, ZBTB20, NECAP1, ZNF343, SDCBP2, LRIF1, PIGC, INSIG1, CNTNAP3, SHH, IPO7, HBP1, KLF4, HIP1R, AZIN2, LPL, TEK, AKAP12, ICA1, ASPDH, CADM2, MELK, MSANTD2, BOP1, TK1, H2BC7, ZNF473, CTSH, SMC1A, H1-5, UBALD2, CD209, NTPCR, PAPPA, CDH2, SMIM3, HK3, TTLL12, CRHBP, NCAPH, NFKBID, PRDX1, ARHGEF10L, RNF10, SLC9A7, SEMA6C, ATP6V0D2, HLA-B, H3C8, SPON2, KCNK4, MAFF, CCL14, INPP4B, CKAP2, PLEKHG3, MED7, GTF3C6, MCOLN1, REM2, ADAT2, GRM7, SFMBT1, C18orf54, MED12L, SELENOP, PTTG1, IQGAP3, VPS33A, CCDC152, OIT3, MSH6, SMC3, IWS1, CEP250, POU2AF3, EGFR, ECM1, RRP9, CHAF1A, E2F8, PDIA4, LRRK1, PDP2, HMGB2, GPR3, APEX1, CYB561D2, ATR, NUGGC, WDR49, NFIA, RIPPLY1, TIPE3, SSRP1, CYTH1, SERBP1, PPARD, CFAP65, DDIT3, PCDH9, PTK6, CD33, HRH2, SOAT2, RSPH4A, CIT, NCAPG, UHRF1, UBE2D4, FANCL, GULP1, PRDX4, PRDX3, GEMIN5, HELB, ENC1, ALOX12B, ESD, RAB7B, FANCI, STMN1, CMTR2, H2AC21, JAML, CALB1, DLAT, TRIM9, FOXA1, TMEM132A, PDZD4, EBF4, SNRPD3, CRTC2, RGL1, FOXM1, H2AC12, ARHGAP10, BACH2, ADISSP, ART1, CDK1, TRIM74, MPHOSPH10, VAPB, RASEF, ABCA13, EREG, PTER, RACGAP1, RRBP1, FAM3C, SLC45A2, CGAS, CD151, TUBA1C, NUPR1, CTPS1, CHST11, ZNF703, C1QTNF4, GOLGA8G, SLC1A5, GINS2, SNX32, FABP5, PTPN7, MAK16, HSPH1, CELF3, CCDC9B, MYF5, MEF2D, TEDC1, TMCO5A, FZD1, EVX2, IRAK2, TBC1D25, KNSTRN, FOXD4L6, CCDC137, CLTA, FAM9C, CFAP298, STRA8, STARD9, CLEC11A, ROCK2, EYS, KCNK7, MLF2, UQCRHL, GPRASP1, TROAP, TBCA, PER1, MRPL17, KCNV1, RAD51AP1, SLC6A4, IFNL4, NPL, MRPS23, PHGDH, CENPO, TNNT2, CENPF, DSC2, GPAT4, CEBPB, GRIN3B, TRH, CIAO2A, ANKRD33, YAE1, MRPS11, IPO13, PRB2, HFM1, SMS, PKP4, FIGNL1, FBN1, FRAS1, DDIT4, DAZL, TOGARAM2, GNA15, RRP12, TECR, PRDX5, PSMD14, ARHGEF28, TFAM, PDCD1, SLC8A1, FURIN, KCNA3, ARRDC3, FN3KRP, FAAH, SIGMAR1, SELP, SACK1F, PMS1, RECQL4, SPARCL1, CPSF2, NLGN4X, PAGR1, RGS8, PCLAF, PNOC, SUSD3, DUT, MPHOSPH6, RABEP1, RAB11FIP1, FAM107A, KIF20A, WDCP, NTRK3, TSPYL2, MLH1, FAT2, ANPEP, MLF1, FEN1, DHCR24, ZDHHC2, MRPL19, SELENOH, CPSF3, ABTB3, PAPOLG, C9orf40, LACTBL1, CTCFL, HOXB13, PKMYT1, FAM171A1, NFATC4, PPP2R2B, DENND2B, SLC25A27, MAPK1, CENPK, ANK2, WDR36, SPCS2, MAGEF1, KLHL35, ERMP1, KIF24, WDR3, LDLRAP1, MTURN, FUT5, ZNF146, USP37, PPP1R3A, MAPK13, POLR1B, IFNA13, KIF5A, STK39, EXO1, MRPL51, CBX7, AMZ1, WDR64, MTFR1, DEPDC1, IGFBP4, CLNS1A, LRRN1, ATP7B, NOC3L, ABCA2, PNP, LSM4, KLHDC7A, COA3, NFKB2, SPRY1, NLRP8, MAPK12, RALB, C17orf107, NXF2B, TYW5, PPME1, CIMIP2A, FCN1, HIVEP3, RP1L1, SCARB1, PSMA5, ERH, PREP, ADGRA2, EMX2, LHX1, SHE, TIMP3, CD55, RB1CC1, PPCS, DHX34, AK7, SLC5A3, ZIC4, MCMBP, H2AC4, ZNF503, EHD3, CCDC88A, MUC3A, SPSB2, WNT7A, SPSB1, SERPINI2, OGFOD1, H2BC13, SLC35E1, FAM111A, TAF1L, CES3, MS4A6A, TENM4, ID2, TAF1B, PCNA, ITIH1, TYROBP, CPAP, ARHGEF6, SECTM1, PGA3, EEIG1, AMY1A, HEPHL1, UGDH, KIAA1328, FRMPD4, PNPLA8, TMEM106C, SPIN4, SLC23A1, FSCN3, C5AR1, TIE1, TSHR, TOP2A, SORBS2, ZNF229, MAB21L3, NR4A2, LAT2, ESRP2, PLCH1, LOC389831, VAMP8, PHF1, KCNC1, HSPE1, SLC30A9, FKBP10, GGA2, DNAH9, TAMALIN, CENPW, DMP1, PNRC1, MMS22L, TBC1D8, ATG4C, CFHR3, DDI2, EEPD1, ABHD10, PRKCG, PLXNB1, JDP2, FBXO24, FAM228B, HSD17B2, TTLL4, ADGRD1, SLC1A7, MRPL32, ZC3H14, JADE1, GLO1, GOLGA6D, INSRR, MTOR, KIF2C, NCMAP, CACNA2D3, ZNF19, SYTL2, AFG2A, MCM10, NMRAL1, NUP188, ARRDC2, AK2, RPAP3, XYLB, DNPH1, PTAFR, SFXN3, PTPRZ1, TSPAN18, TMEM218, HAUS4, TAGLN, FASTKD3, REXO1, TCP11L2, MRPL1, CCNB1, APOL3, CSE1L, SNRPE, PGRMC1, PASK, PRKG2, ACR, MRPL35, UBAP1L, VWA3B, KIF15, PLEKHH3, TNP2, TMEFF1, PROX1, NRXN3, NDUFAF7, KLHL12, GRID2IP, NPTX1, NDUFAB1, HYPK, SDK1, GNAO1, PABPC4L, PSG3, DRAM2, ZNF540, GDI2, ORC1, RB1, CCNO, SPSB4, LIPH, CCDC74B, ATP1A4, GPR65, DUSP5, DTL, CHRNA5, C5AR2, SHC4, CXorf65, POT1, PAQR5, TIPIN, POTEI, SMPD3, DOK6, KIF22, HAPSTR1, EPHX1, HTR1F, PRB3, KDM6B, CNST, SRGAP2, XAGE1B, MYH1, ITGB1BP1, MTHFD1, SCIN, PRR14, ANKRD28, LDHD, SPIB, WIPF3, PDE4C, GIMAP8, MCM6, PPP1R8, FANCE, KCNJ5, OTUD3, TGDS, CNR1, RARA, ATF3, PROM1, KDR, ESF1, ADGRB2, GAD2, TRIM72, FBRS, NDC1, CDCA3, FOXRED2, DNAJC15, FFAR1, KLF13, CBX5, USP9Y, DCK, MXRA5, MRPS6, DSCC1, GNL3, COX7A1, OXCT2, KCNE3, CHCHD1, CENPE, TC2N, PYGM, CLDN11, SEMA4C, OR10W1, MCM7, HPF1, RXFP4, PHF12, KIRREL1, DDR2, COL5A3, NTRK2, FANCM, SIDT2, COPS4, RESF1, GLIPR1L2, NID1, BANF1, LRCH1, RAPGEF4, CEP170B, H3-3A, TCEAL2, FAM43A, SP6, CDT1, IYD, JAM3, MGP, ANO2, STYXL2, F2, OPN1MW3, GARIN1A, AMER3, MKI67, POU3F4, ADSL, CYREN, SLC26A6, MLPH, ALX4, MAFG, RND1, MRPL15, CCDC136, CASP8AP2, PPIAL4G, NEMP1, LDHB, ATP9A, ANKRD42, BICDL2, STIMATE, FRK, HMMR, UQCC2, TRIM54, KIF26A, TFE3, GADD45G, ANGEL1, GGCT, GALNT18, USP1, RNF150, NDUFA8, HDAC5, TMEM184C, FBXO40, EPRS1, ORM2, ERCC4, BRD8, SASS6, TCF23, GPR22, PEAK3, NFE2L2, ECHDC1, PWP1, SGO1, PANK3, ELOVL1, TIMMDC1, ZSWIM2, GUF1, BRCA1, PPM1J, SH2D5, ZNF484, ATP10B, DCANP1, MNS1, AMMECR1, PPP2R3C, DHRS2, FBXO45, NR6A1, RMI2, TLL1, ITGA4, SMARCD3, GDF9, CYP3A5, TMEM132B, DPF1, TAF15, WDR72, AURKA, FNDC11, TENM1, MEGF10, CA5B, SERTAD3, DIMT1, KHNYN, KIF1A, ACAD9, FAM217B, RPA2, TRPV3, SKA3, MYO1F, MYBPC3, PAXBP1, ARPC1A, FOSL1, EMC8, IZUMO1, NCDN, DGKA, PHACTR4, TTN, FAM229A, PDCD6IP, NUTF2, SLC25A52, URI1, KIAA1614, HES2, HTR3E, DRC7, SMC6, ALDH1A3, GHRH, LAMA3, TSPOAP1, ALMS1, INCENP, PSME4, ABCA6, E2F7, CHTOP, RAP1GAP, CLIP4, POLA1, HSD17B4, ALK, SRFBP1, TMEM45A, CHST6, DCTPP1, RBFOX3, BCAP29, KCNJ6, TRIM64B, GARIN5B, SLC5A8, LMAN2L, ARHGEF2, DMBT1, SNRNP25, HS2ST1, ZBTB6, C9orf152, CALCRL, OBSCN, LZTS3, HNF4A, RNF148, CLPTM1L, SPP1, CDK5R2, NR2F1, SMAD6, DYNLT5, EXTL3, VWA2, TMEM214, ICMT, EFCAB12, VPS29, CPT1C, GRIK2, CRISPLD1, ZDHHC22, ADGRE5, CTHRC1, H2BC3, EDEM1, ZMYM4, ERAL1, PTPRB, TRMT5, MATN1, PPM1G, LIPF, CT45A5, ZBTB4, MIDEAS, LBX1, IGFN1, PLA2G2F, HNRNPF, FKBP6, MMP16, HNRNPA2B1, TENM2, ERCC6L, AHNAK, ZIC3, DNMT3B, PPP2R5D, FANCD2, ARL4C, SCRT2, APOL4, DUOX2, CDC6, B4GALT4, FIG4, CDCA2, DCSTAMP, ELAPOR1, COMMD8, SYPL2, NR2E1, KIF11, SKP2, NUP62, KCNA4, MTCH2, CACNA1B, MUC20, LINGO3, CLSPN, ZNF518B, PDIA6, CCT3, PIK3IP1, SHC2, LOC102724428, FAM185A, ARSI, CEP43, CLIC2, PPP5C, GPR156, ANKDD1A, FREM1, XDH, KNL1, TLX1, ACTN3, CSMD1, GABRP, MTIF2, TAS1R1, MAFK, ALDH9A1, GNPNAT1, PDSS1, TUBB3, OXSR1, CFAP68, IKBKE, CACNA1E, CSNK1D, HDAC1, MAT2A, GPR68, MAPT, SNRPD1, ADM2, PIGL, SETD7, COA6, TIPE2, TRIB1, MRPL18, BTN1A1, DDX3Y, ACTR2, PPP1R14A, SYTL3, LMBR1L, HSPD1, HIVEP1, GJA3, ACP2, MANEAL, ATP2B3, WNT4, MKS1, RFC3, PSG7, PPIF, ASB4, THOC3, EIF3M, CHST10, PTPN13, DNAAF10, SLC22A10, MACIR, BLOC1S6, TCTN3, MTF1, ALPG, TTC39A, PRIM1, MAP2K3, DCDC2, GOLGA6L10, LIG1, PLAAT4, FGFBP2, NCAPG2, ZNF197, SPC24, RIT1, GPSM1, FBN2, KLHL29, TRIP11, CHST12, JSRP1, DZIP1, KLF10, HCRTR1, KCTD19, PDHB, CD59, RRP15, AGAP5, KCNJ9, ABO, CALU, SHISA7, BUB1, RPL3L, INHBC, SOX17, SCN2B, TRIP13, BLOC1S5, VTA1, DNAJA4, SHROOM1, TCHH, SAMD4A, PLEKHG6, RELB, CFAP45, CEP83, UNG, SLAMF7, DAB2, KCND3, NEXMIF, SCP2, A1BG, CDKN1B, SUCLG2, CHD7, ADK, GTF2E1, TMBIM1, DLK1, NEIL3, ACE2, RASGRF1, ENAH, POC5, CRISP3, SLC1A6, DDAH2, DSN1, DAO, MEA1, MVP, ZNHIT6, DENND5A, PUS7L, SERPINH1, MSANTD1, TMPRSS9, SEMA5A, RBBP4, PTPRD, CA14, AGBL3, SLC35A2, NYNRIN, ZNF394, FAM117A, RGS11, INPP5F, SUCLA2, NUSAP1, PIK3R1, UPB1, FBXO33, PSME3, HASPIN, C1orf116, CX3CL1, ABCE1, ESYT3, TNFAIP3, LMNB1, BIRC3, SPOP, PAQR4, ACADM, GOLGA6L4, FOXN2, NSUN5, ZNF346, DPY19L4, KYNU, HBD, HPSE2, CCNI2, ODC1, USP35, MECR, KNOP1, IFT52, COQ5, KLHL40, CNTNAP5, DNAJB1, CIROZ, UGT3A1, UMODL1, KLF5, NPHS1, NR2F2, CDKN2B, TRPM3, SNX25, MTX3, BUB1B, HECW2, PLCD3, PPP3CB, TCHP, SCN3B, TELO2, TTK, SLC8A3, LDAH, OBI1, FITM1, NEGR1, ZFY, PERM1, OSM, GATA3, MTHFR, LY6G6C, WDR12, IL17REL, PGAM1, METTL17, BLM, DSCAML1, WDR4, NAA50, CHCT1, CCDC83, SLC29A4, ZBTB21, SIM1, CCNP, CDH23, TIMELESS, GLIS1, STRC, HABP2, LAMB3, RGMA, TOMM40, COLGALT1, TRABD, PGGHG, ANTXR1, PLPPR3, CPNE8, SLC17A7, HLA-DMB, LYZ, VCX3B, CCNF, BCL2, KRT77, H2AX, STIL, RRM1, SNRPC, GPBAR1, CDCA5, PARP1, TRMT112, RITA1, CDKN2D, UGGT1, COX7C, NUP107, UTP20, SSH3, SEC11A, LRP1B, CKAP2L, IGFBP3, AVP, ITGAD, PTPRC, IRS2, C5orf34, PGBD5, TMEM178B, CSRNP1, ZNF90, ZDHHC20, NEK6, ARID5A, BPIFB1, SLC30A3, ROR1, MYH7, DPY19L3, VCAN, RS1, JCAD, MGA, NOTCH4, CXCR4, PRRX1, GLIS2, CCSER1, GALNT7, ZWINT, B3GALNT1, BUB3, CCDC34, TMEM237, VPS37B, ZMYND19, STAC, KLHL24, FBLN2, PROCR, SHROOM3, LARS1, CXXC1, SASH3, KRT13, TIMM21, SCN4B, FAP, ZNF691, ARHGAP11A, ALG10, MTMR9, LYAR, SUSD2, PLK4, APC, HMGA1, TMTC3, DIXDC1, FOXR2, THYN1, IPO9, SHQ1, FGFR1, PLA2G4E, RASA4, NTHL1, ADGRG5, GABRA2, CFI, CETN3, SBDS, LRPPRC, MS4A15, TNFRSF13B, PLEKHS1, ZW10, KIF12, LAX1, TTLL9, ATP1B2, WSB1, PLEKHA1, RIMBP2, PAK1IP1, PIP4K2B, EXOSC9, ZFYVE28, TRPM6, CCNA2, LMOD2, FGFRL1, FBXO4, NIFK, MICALL2, HELZ2, LAD1, ARHGAP8, SEMA3C, LRRFIP1, ENO2, FUT2, MPDZ, NNMT, ITGB1BP2, OSR1, PRR23E, FOXD4L5, MCOLN3, LMO3, CALML4, CAMK4, IMPDH1, PARS2, CD164, NAP1L2, FADS3, GLI1, ACIN1, GPC5, TNNI2, FGF13, PPP2R5B, RGS9, TRIM73, TMEM263, ZNF774, LSMEM2, MND1, DCLRE1B, TBC1D8B, SF1, COPS3, IFITM5, CIMAP1A, MAP3K9, RPEL1, AVEN, NALF2, NGEF, HMGN2, DUSP12, PMAIP1, H2AC14, LPCAT1, COLGALT2, ATP5F1A, DNAAF1, NUDCD1, RGS13, H2BC14, PTGER4, RAD23B, R3HDM4, MPO, LMNA, ARHGAP19, RMI1, AHSA1, TESC, PLCG2, DDX31, ULK1, STXBP6, DHFR, LOC102724159, KCNG2, PTPRE, ACAT2, FOXRED1, SAPCD2, SCRIB, ZSCAN5A, PTCHD1, NECTIN4, DNAI3, DCLRE1A, HLA-DRA, CCT7, GRIN3A, CKAP5, MRPS26, H4C4, HEXIM1, MGAT4C, PGP, HSPE1-MOB4, IPO5, NACAD, PUM3, SLC7A4, RPE, ACAN, MZB1, PKHD1, CLEC1B, H3C7, ATRNL1, IGSF1, PHAX, QTRT2, SLC44A3, C21orf91, CD93, HPS3, SPATA31G1, H3C15, DNASE1L3, UCK2, NFIL3, WHRN, CTSW, ESRRG, RGPD1, CFAP58, GPR137C, ITIH5, GRM8, DLGAP5, CATSPERH, CHIA, CALM3, LONRF1, PLK1, MRPL21, PDE11A, FARSB, PKD1L2, C4BPB, IGFBP2, PLEKHN1, FCGR3B, THRB, EPB41L1, RNF145, KCND1, CPSF4L, DDX55, ASPM, URB2, PLEKHH1, MCHR2, SGIP1, RLBP1, UBXN10, FLT4, CCDC18, DUX4, IL2RG, STK32A, SLC35F3, CPN2, ZNF92, PDK1, ASPG, ETFA, CCT4, RUMY4, TOMM5, CLCN3, NFKBIE, TRMT10A, ATAD5, RPS13, NKAPD1, METTL15, TMCO1, SCN9A, BTBD19, ARHGEF39, SCHIP1, SFXN4, RANBP1, AGK, LEO1, POLE, HSPA2, CCNB2, CTDP1, ZAP70, FANCB, ZNF185, PYCARD, ZNF367, CENPM, ZNF516, NOLC1, PTGES3, MAP2, MRPL42, RRS1, CARNS1, DLEC1, STOML2, BTG2, RUNX2, SCN10A, SUSD6, ZNF628, N4BP3, C5orf58, EIF4A3, KLK10, EVC, VDAC3, SERTAD4, WDHD1, CABP1, ADAMTS20, RPS4Y1, MRFAP1L1, RAB10, OMA1, RPP25, PNCK, ZNF518A, RIC3, OTUB2, CCT6A, GADD45B, PLPP2, ZCCHC9, NUP205, MFAP1, PITPNB, MYBPC1, CLEC4M, CCDC138, RBBP8, POLR2G, SGPP2, LDLR, ORC6, PLBD2, BBC3, TUBA1B, PREX2, NFASC, PTGS1, CAMK2A, DELE1, MGAT4B, ZNF331, FPGT, SHCBP1, RPUSD2, LGALS3BP, TUBG1, SMC2, JPH1, FAXC, CCDC187, TADA2A, CHRND, PABPN1L, NDUFB3, INO80C, MRPL13, CCT8, CAPS2, METRNL, H3C14, IFT70A, SSBP2, CCT5, PJVK, SLC15A2, CHRNA2, PPL, ITPR2, LSM6, TMPRSS13, VLDLR, MINDY3, SHISA9, TMEM184A, FARSA, VPS72, PPIA, ZNF165, MRS2, CNTLN, SUMO2, DNMT1, PIM2, F10, SEC14L6, RAN, C1QBP, MEX3C, MAP3K8, TMEM26, RBM28, MAD2L1, PIRT, GNAL, LAMA5, CCNJ, TACC2, ANKS4B, ZNF534, SALL1, AKAP11, GEN1, PBXIP1, SBF1, DOC2A, SLC66A2, PSMA4, ZMAT4, SPDL1, MBOAT7, TMEM88, GRIP2, NTS, CLEC2B, MCM3, MUC5B, TAF1A, REEP3, CSTF1, CYC1, MSRB3, MCM4, COQ9, SPAG5, CEP295, MTHFS, IL24, MCM2, KBTBD8, SCN1B, RBM38, MRPS34, HAUS7, EIF2S2, OSTF1, SHMT1, C10orf105, MYCN, SLC38A6, SSR3, TRIM8, TTC7A, STAB2, TTC21A, MAGOHB, PANX2, PKM, TMED3, POC1A, TRIM63, NPIPB6, TRIM71, DMKN, KCNC4, COL20A1, CNIH1, TTC16, TSR1, CDC45, IRGQ, GPRC5A, ACSS3, PROC, CHADL, KCNC2, VRK1, CYYR1, HUNK, F5, ADAMTSL3, PLVAP, ZNF41, TBX15, MCM8, RILPL2, HSBP1, SLC17A1, TMEM245, DNA2, GLRB, AKAP6, STX11, MDK, TPH2, MRPL12, VCX, RAB11FIP4, TIMM8B, GCNA, CDC7, CHORDC1, NEU4, PRMT3, IGFBP5, DDX11, RIDA, TMX1, TNS3, CHLSN, KIRREL2, CDKN1C, CDCA7, CDCA4, LRCOL1, KDELR3, ADH5, ATP2B2, AUNIP, GRK5, GABRA4, DYNLL1, GTF2H3, CCDC86, TMEM233, ABCC8, CHEK1, CDC25A, CLIC5, RAX, COBLL1, BMF, LRFN2, TP53INP2, CCL4, ATP5MK, GABRB3, AKR1C3, ZNF556, PON2, H4C9, FBXO5, TGIF1, ZC3H12A, ABCC6, C5orf24, COX10, ANGPT1, STIMATE-MUSTN1, SVOP, CD82, AADAT, ANP32E, GRIK4, SPATA21, PHF19, ARPC4, SUV39H2, GOLGA6L6, LYVE1, EED, UBA6, ACKR5, ANLN, HR, PRR14L, CDC123, KIF14, ZFP36L1, DDX46, NDUFA12, CHEK2, H2BC10, MOCOS, CHTF18, DUSP6, E2F6, H2BC11, PLA2G4F, GLDN, INSYN1, DDX1, GTF3C5, UGT8, CYTIP, MED31, ABRACL, CFAP90, EMILIN1
